Paper: PMC11932494
Gene lists read by software from the paper's tables and supplementary files (Rummagene). Names were converted to human gene symbols, whatever the organism studied; row order is not kept.

Column: pone.0319163.s006.docx-0-Gene
Genes (8): ACTB FABP4 CEBPA GAPDH SCARB2 ADIPOQ PPARG GNB1

Column: pone.0319163.s010.csv--Sample; pone.0319163.s012.csv--Sample
Genes (5): C2 BAG6 PRB3 C3 PSMD1

Column: pone.0319163.s011.xlsx-S5_Table-Unnamed_3
Genes (2202): MMUT CHID1 NIPSNAP2 COX5B COL1A2 RPL27A RPL4 AKR1C2 SERPINB7 TTN FBLN2 SRRT TXN2 REXO4 NPM1 NUMBL ACTR1B PPP6C DNAJB4 H4C1 BGN PC ACO2 SCO1 ZYX GLS MARCKS PFN1 UQCRC1 LOC102724023 SRSF10 VTN GPD1 ITPR2 CS GBE1 KRT6A EHBP1L1 SLC12A9 COMP ATP1A1 CRIM1 GOLM1 SOAT1 P3H1 CD2AP SF3B5 ATP5F1E SIGMAR1 TBR1 ABHD14A WASHC2A FKBP5 ACOT1 COA4 TPI1 ILF3 NDUFS3 GRN DDAH1 PFDN2 NDUFAF2 LSS MYO1B EXOC2 HSD17B4 JPT2 CEPT1 DBNL HNRNPH3 UBQLN4 VAPB SEPTIN8 STOM HNRNPF PREB RPS3A EIF2S2 CMC4 RPS23 CTU1 SNRPD3 ANPEP SUB1 TSLIG3A XRCC5 CAPNS1 STX16 CLASP1 HDAC2 RECK CES1 SUMO2 WDR36 ACTG2 TNPO1 HSPE1 CALCOCO2 NOP58 SACM1L MIX23 EIF4E2 PTMA MPDU1 NUP214 TMOD3 COX6B1 NT5E SDHA CLCC1 CFDP1 APP GNB2 NDUFB2 SNAPIN EPB41L3 GLUD1 GNAQ PDLIM4 ERO1A CLPP PLEC LUC7L2 SUPV3L1 TIMM10 ACOX1 PUS1 SEC31A DNAJC19 YWHAB HIBADH RAB1B CNPY2 TRIM25 MMP2 MAT2B CCN2 NIPSNAP1 PABPC4 RNH1 GORASP2 BAD RIN1 SEC11A RPS9 TMEM245 TXNRD1 PTGIS PPP2R1A POR SRSF1 ALDH2 MSRB2 PPIF TMBIM6 TMEM43 TOMM70 SEC63 METAP2 NUDT19 PLPP1 EIF3B PGRMC2 SON TRMT112 POM121 ADIRF RAB11B SPARC SERPINE2 HMGN4 CCT6A PPP1CB HMGN2 DDX50 PSMD8 TF GAPDH MRPS31 RPL13 CD59 DTD1 CFL2 SEPTIN10 LMO7 MRPL45 ANXA2 DDX5 PSMA2 MRPS22 SLC25A6 SSB RAB14 ANXA1 HSP90AA1 PLIN3 LYRM7 XRCC6 LETM1 GLRX5 ITM2B PXN MAPK14 PRKACA RBM14 NPTN PODXL CDC42EP4 LSM4 CPOX STRAP VDAC1 G3BP2 RPL6 CCT8 HSPH1 SNRNP200 SRP68 SCD MVP APOC3 NDUFA10 SCARF2 BANF1 PSMC2 DAZAP1 SNRPB2 PARD6G BCL2L13 NDUFB3 P3H3 CREG1 TP53I11 OSTM1 ADIPOQ SARS1 NUFIP2 LAMC1 MRPL14 RPL38 LYRM1 EIF3E ATP5MK ACOT2 PCNP TAGLN STEAP4 SFXN3 SERPINC1 PSMA5 DNAJC5 NOP2 ITPR1 NID2 ITGA1 TMEM192 SPTAN1 CD36 TARDBP SRPRA FAM149B1 EWSR1 HNRNPAB LMCD1 AP3D1 NSF TMED7 NDUFS5 ATP5F1B NCOA7 CCT3 CRTAP AHNAK ATP6V0A1 CPSF7 RPS27 ESYT1 CPNE1 ADAMTS12 PUM3 TBC1D5 TGM2 CHMP5 MBNL1 NAGA APOBEC3C ACAA1 NOP9 MRPL27 MAP4K4 HMOX2 SLC44A1 MRM3 EPN1 HSD17B7 ATP5PF WDR55 ZEB2 ALB IDH1 RPS14 SURF4 NUP35 H2BC11 PLP2 CDC42 SNX3 GFER SVIL PRPF8 PGD TUBE1 SEC24C COPG1 TACO1 GM2A HSP90B1 UACA RPS8 SUMO3 KGD4 MYL6 TOR1AIP2 STRN4 HSPA1A C8orf82 CKMT2 NPC2 RASAL1 MT1E ADRM1 PRKAR2A KRT14 MYDGF EIF4B RTCB ACSL1 VCAN ALDH18A1 PFKL MLYCD RSU1 FKBP9 MRPL20 ELOB SLC16A1 TAF15 RBM19 CAST LAMP1 HK1 DNAJA1 RAB23 SF3B3 GCDH IGF2BP2 CYFIP2 LNPK COL18A1 DCN APRT STAT1 HSPA8 A2M PGRMC1 OSTC DPY30 STBD1 RPL37 RAB7A MYO9B CD180 MDH2 SLC25A1 ATL3 LEMD2 CTSZ SRSF9 MTRES1 COA3 UBE3A SELENOF COPB2 CAT VDAC2 STAU1 RPS5 ARHGAP23 GSR SLTM SCARB1 LMAN1 RPS17 IDH3B GNAI3 CNN2 YARS1 CHORDC1 PCCB IRS4 EMC1 PPP1R10 TMEM41B PIP4P2 LLPH RAB8B NDUFA8 PAWR TYMP ACSM6 G6PD AP5M1 RPL8 PPT1 GSN MOGS GFM1 HGS BOP1 ACAD9 SLC25A5 FKBP7 RPL24 JAGN1 FARSB OFD1 EIF5 RTN2 CYC1 RBM4 YWHAH CLPTM1 NOP53 PTBP1 ANO10 ACTB MIMS2 BUD31 CTSB TMX1 ATP5PD DENR DHX30 SNX18 FARP1 TCP1 H1-0 SIAE RHOC MEPCE SLC27A4 ASAH1 FKBP14 DPP7 KRT1 SART1 PLBD2 QARS1 PECR LRRN4CL ADGRE5 MYH10 PRRC2A ACOT9 GADD45GIP1 ANKFY1 C1QBP BTF3L4 PITRM1 SH3BGRL CRAT HNRNPDL RNF185 METTL15 ARHGDIA EXOC3 COX7A2 RPS19 COL12A1 SGSH ARHGEF7 BMS1 FUS BAX ACTR3 MFGE8 IMPDH2 FIP1L1 TIMM10B SIDT2 RPL5 MOV10L1 PRRC2C UTP18 PSMC4 SCCPDH SLC39A7 AP2S1 ARMCX3 ACSL3 SLIRP NAGPA GTPBP4 CHCHD3 UTRN RPL36A SYNPO2 SRSF8 NUCKS1 MTDH PLOD1 UTP14A RAB1A GPC6 ACTR2 TMEM63A ESD DHCR7 COL4A2 RPL27 PSMD9 EIF2S1 HNRNPUL2 RCC1 PUF60 NOMO1 RAMAC DAB2 VAT1 NAPA RAB2A TAGLN2 CD81 LIMS2 SYF2 NDUFB11 SNAP29 KPNA3 GSS RACK1 CTNNA1 NNT SRPX MPZL1 RAD23B TMEM237 RANBP1 RAP2B XPC IK OSBPL3 DDX17 ACAT1 TGFB1I1 LGALS3 PPP1R12A CCDC88C ATP6V0D1 CHMP2A EIF3J PLS3 CBX5 GIPC1 TNC NEU1 SEPTIN2 CTTN COPA CNBP ASH1L MBOAT7 USO1 ERLIN1 GFRA1 LGALS1 MT2A EIF4G1 ZMPSTE24 GMPR2 WDR43 RPN2 AGPAT2 TPR APEH NUP153 FKBP11 FKBP4 RABAC1 CNDP2 TCOF1 YLPM1 FDX1 PSMA6 HNRNPD ADA YTHDC1 GLO1 TFAM SLC3A2 PALM2AKAP2 RALY S100A10 MRPL51 USE1 RPL26 SERPINB6 CCT4 PDAP1 NANS FHL2 NDUFS1 MAPK1 FTH1 PSMB5 MYOF FTL CHCHD4 CD151 TMSB4X COXFA4 ARL6IP5 GOLM2 PTGS1 MRPS18B SYNM ZRANB2 GLB1 JPT1 FSCN1 ACAA2 DDAH2 SAMHD1 P4HA1 EIF5A PML OPA1 MAT2A MAVS APOE TRA2B EEF1G CRELD2 RPL13A ACADSB BORCS6 TRPM1 MYO1D PDCD5 TMEM184C CLIC4 RARS1 SDCBP ATP6V1G1 CD248 SDAD1 PHPT1 ARPC5 CST3 MIA3 NSRP1 PPIA ATP2A2 RPL31 ECHDC1 SCARB2 NACA H2BC14 RAB13 ACSL4 PCBP1 GNB4 HEXA SSR4 HSPB6 LAMTOR3 HRAS TUBA1B CBS NDUFS4 RPGRIP1 DGAT1 BHLHE40 RPS26 RSL1D1 GARS1 HYPK ADAMTSL4 DPT PSMB8 PLD1 RPL22 PRCP BCKDHA SRRM2 FAM3C HUWE1 PLXNB2 SEPTIN9 CAPZA1 PMPCB PLIN4 LRRFIP2 DHRS7 NEXN HNRNPC PGAM1 RPL14 FASTKD5 RPS2 PQBP1 GSTO1 HSPA5 MRPL4 BST1 TECR IDH3A SAFB SF3B1 DST COPB1 COL4A1 SLIT3 TMED5 FTSJ3 AKAP12 RPL10A RPS24 CNN3 ZFAND2B KTN1 RTN4 SYNCRIP ATP5IF1 PGAM5 YWHAQ TMCO1 MT-ATP8 LSM8 MSRB3 GRHPR FAM114A1 PREP CPT1A ADAMTS1 NOC2L HSD17B8 CD99L2 DNAJA3 DES FXR1 PSMB6 NOP10 SRP14 CNPY1 CNPY4 PRDX4 SLC39A10 UQCC2 FLNA HYOU1 HIBCH UQCRC2 PES1 ZFP91 SRSF5 RPL18A EGFR ABHD10 DTYMK ELAVL1 NSA2 IFI16 IL6ST NNMT FHL1 MAP4 AIFM1 OXSM MMAB SLC38A10 EHD2 STT3B PRPF4 IVD SSR1 SCFD1 TIMM9 C1QTNF4 BUB3 RAB10 EMILIN1 MAPRE1 RRBP1 REXO2 THBS1 TLN2 SQOR PLEKHO2 LSAMP SZT2 EIF4A3 CARHSP1 RPL9 MME DDX54 PRMT5 RPL12 SPINK5 LIMA1 CEMIP2 DPM1 CTSA ANTXR2 TMTC3 SLC25A3 MELTF SHPRH ADAM17 REEP3 DCXR IARS1 SEPTIN7 RCN2 GOLIM4 GREM1 PHAX TPM3 APPL2 ATP2B1 ITGA7 FZD6 SNRPE UBE2M OSBPL8 COX4I1 ACLY PHB1 ATP13A1 PPP1R7 PLIN1 ITGA5 YIPF5 ITGB3 HNRNPL COTL1 SRRM1 DAB2IP CCDC47 HNRNPA2B1 S100A11 AUP1 SLC12A2 MAOA NOP16 KRI1 CAPN1 HSPD1 RPL15 G3BP1 ALDH4A1 GSTP1 PRPF19 LMF2 CD99 PDIA6 NUCB2 ISOC2 TRA2A ERGIC1 POGLUT1 TXNDC17 DYNC1I2 IDI1 CAPZB CSDE1 NDUFA6 KHDRBS1 ANO6 FABP4 CD47 NMT1 ACAD8 DYNLL2 NOP56 EXOSC7 SAE1 TPM1 AP2B1 CNN1 POLR1G RPLP2 SLC7A5 PTPN1 DDX10 RABL3 SAFB2 HSD17B10 TIMM8A POLDIP2 ATAD1 TJP1 AGA DNAJC13 SRSF11 UQCRQ FAM171A1 ACADM PNKD RETSAT PSMB2 GNS GFPT1 SRSF6 HSP90AB1 COA6 NDUFB10 CSNK2A1 SLC35F6 TRIP12 H2AZ1 GGH TNS1 TPP1 TMED10 CTSD ERC1 CNOT12 PI16 HRNR TMEM191C MT-CO2 SART3 TXNDC12 SNRPC CAVIN2 AK1 AOC3 LACTB2 SOD2 CISD1 SLC27A1 FAM120A HMGA1 LGALS3BP KRT7 DDX6 THY1 DHRS4 ROCK1 NDUFV3 BTF3 SUCLG2 MRPS5 SLC25A12 PSMD5 SH3D19 UGGT1 NDUFAB1 LRRC47 OXCT1 RPS3 RPL17 DTNBP1 ADD3 ZNF579 SLC16A3 RPS15 GNAS LOX COLGALT1 PPL CYCS XRN2 CLIP1 MRPS35 BCAT1 LDB1 DNPH1 SEC16A FLOT1 IGFBP4 RPL3 RBMS1 GALNS TES C4BPA DUT EMC4 ARMC1 CCDC80 ADD1 ENG GBX1 ERP29 PDCD6 PSMA3 CSRP2 THEM6 CTNNB1 MARK3 P4HB SCAMP2 POFUT1 EIF4A2 EIF3CL EFNB1 RUVBL1 RANBP2 HSPA4 GLG1 LRP1 TIMM8B ZNF638 HMGCL MARCHF3 RANGAP1 PCNA ATP5F1A HPRT1 PPP2CA TRAM1 SQSTM1 NDUFA7 PICALM AFG3L2 UQCRB ANXA5 GNG2 TMX3 SDHB PEA15 TBCA ILK FDX2 DNAJA2 SF3B2 IARS2 MRPS6 CRELD1 PIP4K2A LAMB2 EPS15L1 NPC1 H2AC1 HNRNPA0 NDUFB6 TCEAL3 CRYAB PAFAH1B2 ERH EIF3H COX6C CYBRD1 MYH9 GBA1 HABP4 ACTBL2 LRRC59 AASDHPPT MPC2 RPLP1 PEAR1 VASP BDH2 RRP9 HK2 SUMF2 NDRG1 PTMS LAGE3 PSMB1 UGDH DDRGK1 EPRS1 ANP32A TALDO1 MTARC1 NUDC TCERG1 LDHB RBP4 SDF4 FKBP10 UBR1 CHP1 TYW3 PSMG1 ABCC1 TSPAN3 INPPL1 HACL2 H2AC6 SNX9 ALDOA PPIE PSMD2 CHCHD6 NUP50 FXR2 COL6A2 FGF2 RAN CERS2 NUP43 JMJD6 TOMM40 ARPC3 ADAM9 HSPA4L HDLBP PSMA1 H1-3 ADI1 MKRN1 NME2 PDHB NAT10 RRAS2 RPL7 DUS3L MSH5 DHCR24 CTBS PRKAA1 SNRPD1 TSPO RAC1 NTPCR ATP6V1D COX20 PPA1 RPP25 PDHX LIPA DCTN2 NCLN TPBG STT3A SCRIB ITGB5 SFXN1 MMGT1 MYBBP1A CEP131 MRPS33 RPL18 RPS29 PSEN1 ADAR CRYZ NADK2 STOML2 POTEE YBX1 PSIP1 PLGRKT GIGYF2 LDHAL6B CTSK WASF2 TEX264 MARCKSL1 RPL36 FLNC U2AF1 EPS8 AIP RUVBL2 MARS1 SPCS2 OPA3 CRIP2 HMGA2 SRI UAP1 TIMM13 CCT2 BLVRB EHD1 KARS1 ARPC4 ENAH MRPS7 RRAS CYB5B RAPGEF1 CCDC124 RNF13 RAP1A GNB1 TOM1 ARFIP1 ZNF646 WASF3 LRRFIP1 RPL23A BAG3 ARSB PRDX2 ENO1 RPS18 GLIPR2 ZC3H14 REEP5 ALCAM PGLS NAV2 MGST3 CSRP1 IFITM3 PDIA4 PFKP RALA MRPL12 SLC16A7 CAND1 PRDX1 TUBB6 RPL23 TMBIM1 NDUFB4 GNG12 NDUFA2 EEF1A1 CARS2 ECE1 NAGLU ECHS1 MRPL3 ETF1 PDLIM1 QKI AHCY NUP133 THBS2 NIPA1 ARSA TLN1 LARP4B PARK7 DARS1 GPI AARS2 KLC1 TUFM MATR3 CTSC ACP2 HSDL2 STX4 AK4 GPR157 ETFDH EDF1 PLOD3 ECH1 RTRAF COL6A1 FKBP15 PEBP1 PPP1R26 ALDH1L2 PRKAR1A MXRA7 FUBP1 COL1A1 ANGPTL4 MRPL30 DBI GNAI2 DLGAP4 TARS1 HDGF PCCA PSMD4 HMGN1 MMP14 APOOL PRDX3 S100A6 PYGL RHOA FASN GAR1 HNRNPA3 WBP11 SH3PXD2B EEF2 MRPL2 DKK1 AKAP8 TMEM179B PSMD11 SRSF7 RAB5B MYG1 SMAD9 HTRA1 NDUFV2 NIFK TMEM109 GJA1 DPM3 LPO RMDN1 ZNF765 NOC3L CAVIN3 ANXA4 U2AF2 NSFL1C FSTL1 CAMK2D RAB21 PLIN2 SUSD2 MRPS34 YES1 HLA-A PRR12 SNRPB RBM8A CCN1 IDH2 ALDH9A1 TOLLIP P4HA2 C2orf42 PLOD2 PSMC1 ALDH6A1 CCT7 IGFBP7 PCK2 FAF2 MRPL19 FLNB LIN7C TMSB10 AARS1 CMC1 SPPL2A VAMP2 PXDN RFTN1 LMOD1 DLAT CLINT1 H3C1 STX12 STIM1 LPL MRPL38 MCFD2 GOT2 PSMD1 XPNPEP1 HDGFL2 ELOVL1 VAPA LASP1 SNRPD2 MYO6 LRP10 NSDHL RRS1 KIF5B SEC13 DDX3X HTRA2 TMLHE FAHD2A FHIP1B RBBP4 VASN TST TIMM50 SRP19 PPFIBP1 SNU13 NDUFS2 UBAP2L MRPS9 TRIM28 TBL2 NIT2 PSMA7 CD44 EPHA10 ICAM1 MRPS18A GLMP KRT9 RPL28 RPS6 DDHD1 ITGAV CALU RAB31 GDI2 ARF4 SEC61B FKBP2 PSMC5 PPM1G ATP5F1C COL11A1 LTBR MAP1B PRXL2A CWC15 CGREF1 EEF1E1 PKM BCKDK BAG2 MRPL15 MGP GALNT2 PEX14 ATP6V1B2 HINT2 LAMTOR5 RPL35A ATAD3A ALPL LMBRD1 PACSIN2 DYNC1H1 CLTC VPS29 MECR H2AJ ACTN4 GPATCH4 SRSF3 LAMP2 EPB41L2 NRP1 FKBP3 CDV3 NUDT21 SEPTIN11 STMN1 UBA1 CDH13 HBA1 PRR14L PA2G4 MDH1 H1-10 GPNMB PELP1 MIF KANK2 ALDH7A1 LMNA LRPAP1 TOP1 ETHE1 HEBP2 KRT10 VKORC1 EIF2S3 CPT2 CTHRC1 IGFBP1 GLUL EIF4A1 PSMA4 RPS12 GNA11 PSMC3 FN1 GLA PRRC1 HADHB EIF1AY PPP1CA RPS11 ST13 CLPX NDUFA12 MGST1 ARMC10 EEF2K SDC2 SUPT16H FABP5 GUSB MPST DLD GIT2 MAP1A CCAR2 COL5A1 PPP5C TMEM128 NME1 NAT14 COX5A MSN OR2B6 RAB5A FRMD8 MIDEAS CYB5R3 HNRNPUL1 RPS28 PURB PCBP3 PNO1 GRPEL1 VARS1 RPS7 NASP GGT5 ARPC1B SMARCA2 SMC2 NUCLEOLIN PURA AK3 OLA1 RPL32 NDUFB1 TUBA1A DPYSL2 M6PR ADAM10 CHTOP ERLIN2 MRPL28 CRKL RAE1 PWP1 NDUFB7 CAPRIN1 BCAT2 SRPRB IQGAP1 LPP IKBIP UPF1 LRPPRC CFHR5 ITGBL1 SERPINH1 MAN2B1 H2BC12 EEA1 SMARCC2 GOT1 RPL7A CALM1 GANAB LIPE MRPL11 ADPGK RPF2 RBM28 LMNB1 ATP6V1E1 MAK16 CLTA EMC3 WDR77 PALLD CNP YWHAZ ALYREF FAM234A ALG1 TSFM IPO5 RER1 PTX3 PSMD7 DKC1 P2RX4 AKT1S1 PDLIM5 CRK CRLF1 AP3S1 EIF3G RPS15A PNN MCEE DBN1 ZC3H15 PPIC APOB HNRNPH1 TUBB4B ZNF326 SCAMP3 DYNLL1 ACADS ATP10A SLC27A3 RPL19 NAP1L4 FAP SNRNP70 NRAS PRPF3 TRAP1 SIRPA OGDH PYM1 GCSH PHF5A PYGB CAV2 FAHD1 FAM114A2 CSTB PRKRA RPL29 MESD SLIT2 RAB5C RPL21 TXNDC5 PSMD3 RPS6KA4 KHSRP BLMH PARP1 PSAT1 AFAP1 ETFB SRSF4 OS9 LAP3 NFS1 ATXN2 CNPY3 ISCU FAAP100 ARCN1 APOD HBD SFPQ SCAMP1 ABHD12 RPL7L1 DCBLD2 NDUFS6 FLG2 SRM HADH SEC22B TIMP1 NOLC1 SH3GL1 HEATR3 NUP93 TUT7 HMGB1 ACTN1 ACADVL EIF4H ASPH MYO1C GPC1 EMC2 ITGB1 DAP3 FECH PHYKPL PPP1R18 CENPV RBM15 RRP1 SRP9 DDX39B FH MTCH2 HSPB7 NFIB ATP2B4 FLOT2 FAS ZDHHC3 PPP1R14B MRPL17 EIF3F ERLEC1 BRIX1 NAMPT EEF1D DHX9 APEX1 YWHAG NENF ATP5MG DBT WARS1 PCOLCE TIMCC ETFA SUCLA2 MPRIP NOTCH2 PRPF6 HAGH GPX1 CLIC1 DDX19B TPM4 UCHL1 CALR EPB41L1 PHGDH MLEC UQCRH MTX1 HNRNPM MAN2B2 NQO1 ZFR SLC30A1 SMPDL3A MYADM ADH1B UBXN4 HDDC2 NUDT5 HEXB SSR3 COL3A1 FBN1 TPM2 CCDC12 CPM GNL3 CYB5A LARS1 RAB12 PMPCA DNMBP LNPEP SND1 RPS25 CMAS LARP1 H3-7 RBMX LACTB WFS1 MAP7D1 U2SURP RPS16 INF2 RPS20 AHSG H1-5 COL6A3 RPS13 PEPD CDK5RAP3 TM9SF3 S100A4 KRT16 ILF2 ISCA2 TRIOBP RRP12 ABI1 ABCE1 TRIP6 LONP1 MCAM MT1X RAB6A HDGFL3 HNRNPR COL16A1 CCT5 HCCS CHMP4B DYNC1LI2 MEAK7 RPL39 BCKDHB POGLUT3 ACACB ATAD3B PI4K2A PTTG1IP DAG1 PDCD11 AK2 MACROH2A1 CKAP5 RAI14 STX8 ACAP1 MCCC2 SF3A1 LUZP1 ALDH1B1 SMIM20 RHOG CKMT1A LMF1 NOL7 SPAG9 COL5A2 PHLDB1 NDUFB9 COX17 SPEG VCP PSAP EEF1B2 HADHA HM13 SDF2 SPOCK1 BNIP3L IGF2R MANF SAMM50 CDC37 COMT NDUFS7 CUTA SARNP YWHAE TMEM119 BOLA2 RPS27A AKR1B1 NIPSNAP3A APOL2 SDF2L1 CACNG6 ESF1 RPL37A HNRNPA1 PABPN1 DDX1 RPS4X HNRNPU SF1 CBR1 IRAK1 KYAT3 TGOLN2 KRT17 LAMTOR1 RBMXL1 PPA2 SERBP1 CORO1B FHL3 ESYT2 PAICS CLTB ERAP1 RBM3 SLC1A5 PDHA1 AKR1C1 RPL34 DDTL ACIN1 PFDN6 RPS27L LAMB1 SSBP1 NEGR1 SF3A3 SPR GSTK1 RPLP0 TOR1AIP1 CHD4 ATP5MF USP36 TMPO GTF2I TPP2 ARHGAP1 UCHL5 FBN2 CDK5R1 OXLD1 PDGFRB TXNL1 HSPA9 TRIAP1 TKT FBXO16 RRAGD WDR1 COPZ1 WDFY1 MRPL46 RPL10 PDF PDLIM7 NONO CTNND1 RPS10 DECR1 FAM162A LBR CDH11 GAS1 EIF4E PHB2 DDOST PSMB10 PDIA3 EMC7 DLST BASP1 LMNB2 ATP5PO KCTD12 TMT1A ANXA7 IMMT CAP1 NIF3L1 AIMP1 LYAR AASS TIMM44 RAP1GDS1 MRPS11 ZC3H18 EPHX1 NDUFB8 TUBB RETREG3 CALD1 PDP1 HSPB1 TCEA1 TXNRD2 PRKDC ECI2 PALM SH3BGRL3 SNX2 EMG1 NDUFA9 PSME1 ASCC2 HMGN3 ERP44 LYRM4 LSM7 BYSL LPAR1 ANP32B EIF3A SUCLG1 MAGOHB RPN1 PDCD6IP KRT2 SEC23A RNASET2 KIAA1143 COPE RPL30 PZP MTA1 YBX3 CPQ EIF5B GOLGA2 EIF3I PTGES DNAJB11 TTLL12 RAB8A MECP2 VIM MRC2 PGM1 RAB35 DHX15 NARS1 ENOPH1 TPD52L2 PSMD6 SCRN1 HP1BP3 PSMB4 DDX23 AP2M1 UNC45A LARP7 RDH11 WDR33 ASS1 EMD H6PD WTAP RTN3 NFU1 STING1 PTK7 SRP72 SHMT2 PLPP3 CDS2 ATP5PB ENDOG TOP2B MRPS21 TFRC SSC5D STIP1 ARL6IP1 FKBP1A ITIH5 KRT5 WBP4 GAA VCL MTPN NHP2 PSMB7 NPEPPS ARL8B RPS21 EMC8 HOOK3 KRT18 UGP2 CBX3 SURF6 UQCRFS1 ANXA6 CDC42BPB PCLO DYNC1LI1 SCP2 PRDX5 NAP1L1 TGFBI RAB11FIP5 ATIC MTHFD1 FAU CFL1 KPNB1 SNW1 SELENBP1 TP53I3 EVA1B NUMB ECI1 AIMP2 FBL SH2D4A TMEM165 TRMT1L TPT1 CORO1C UBTF VTI1B OXSR1 NCSTN MRPS28 MRPS14 PPP1R12C DNTTIP2 CKAP4 RDX DCTN1 ATP5F1D PSME4 PCMT1 HEATR1 CANX LOXL2 SPTBN1 TMEM205 SLAIN2 RPSA ATXN2L HNRNPK ZC3HAV1 SET PRDX6 HSPG2 PRKCSH FIG4 EIF6 SCAMP4 ZNF207 FDXR PPIB ABCF2 GET3 MRGPRF LAMA4 THRAP3 FBLN1 CAPN2 OAT PUS10 IDUA SUMF1 FERMT2 DNASE2 VDAC3 PABPC1 SLC25A24 S100A16 BCAP31 CAMSAP2 HLA-C MRPS23 CIRBP PUM1 EBNA1BP2 NDUFA5 GOSR1 AHNAK2 NEMF TMED9 NUMA1 NDUFS8 PFN2 RCN3 ADH5 GALC DDX21 BSG RPL11 DIABLO RBM39 QDPR AP2A1 MYL12B STX7 CFAP69 SELENOM MAP1S SNX6 HEBP1 SNTB2 NID1 DPP4 CTSL PIP4P1 ATP5ME ACSF2 DRG1 OCIAD1 STXBP3 ALDH3A2 RCN1 RPL35 NDUFV1 ARHGEF2 CUL4B SLC25A13 CARS1 HINT1 EPDR1 DYRK4 SEC62 LDHA DNAJC3 B2M BCLAF1 PDIA5 CEP170 MRTO4 CAVIN1 HMGB2 SF3A2 CAV1 TMX2 NUCB1 TXN RRP15 CHCHD1 APMAP PGK1 ABCF1 AHCTF1 ARPC1A SOD1 CYB5R1 HSD17B12 ATP1B3 PTGR3 PCYOX1 CSTF2 GLT8D1

Column: pone.0319163.s014.docx-0-Gene
Genes (5): CEBPA ADIPOQ FABP4 ACTB PPARG
